Paper: PMC5615168
Gene lists read by software from the paper's tables and supplementary files (Rummagene). Names were converted to human gene symbols, whatever the organism studied; row order is not kept.

Column: jmd-17011.nxml--Patient
Caption: respectively, and CAG repeat length was shorter (23 vs. 25, respectively) (not statistically significant) (**Table 2**)  Comparison of sporadic and familial SCA6SP1SP2SP3SP4SP5SP6SP7SP8SP9SP10F1F2F3F4F5F6F7
Genes (14): SP2, F5, SP4, SP3, SP1, F7, F3, SP9, SP7, F2, SP8, SP6, SP5, ATP5PF

Column: jmd-17011.nxml--Gene_analysis_result
Genes (5): CACNA1A, NDP, ATN1, ATXN3, ATXN1
